Paper: PMC10018928
Source: Rummagene, which extracts columns of genes from supplementary tables. Genes are given as human symbols even where the study used another organism, and not in the table's order.

Column: 12891_2023_6308_MOESM1_ESM.xls-Matrix_normalized_ΔCt-Symbol
Caption: Supplementary Material 1
Genes (15): COL1A1, COL1A2, COL3A1, DCN, ILK, ITGB1, LOX, MMP1, MMP10, MMP13, MMP14, MMP2, MMP3, MMP8, MMP9

Column: 12891_2023_Article_6308.nxml--Gene
Caption: isolated and transcribed to cDNA using Monarch® Total RNA Miniprep Kit (NEB, USA, # T20**1**)  The sequences of oligo DNA used as primer for qRT-PCRCOL1A1COL1A2COL3A1DCNILKITGB1LOXMMP1MMP2MMP3MMP8MMP9MMP10MMP13MMP14TGFB1GAPDH
Genes (17): COL1A1, COL1A2, COL3A1, DCN, GAPDH, ILK, ITGB1, LOX, MMP1, MMP10, MMP13, MMP14, MMP2, MMP3, MMP8, MMP9, TGFB1
